Paper: PMC8664884
Gene lists read by software from the paper's tables and supplementary files (Rummagene). Names were converted to human gene symbols, whatever the organism studied; row order is not kept.

Column: 41467_2021_27544_MOESM4_ESM.xls-MISCvsHealthy-Protein
Caption: to proteins that were differentially expressed between any of the four groups (N = 23**1**)  Supplementary Data 1
Genes (197): ANGPTL1, ANGPTL4, ANXA3, APBB1IP, APEX1, ARG1, AZU1, B4GALT1, BPIFB1, BST2, CA1, CA2, CA3, CALCA, CARHSP1, CASP1, CASP10, CCL23, CCL26, CCL3, CCL4, CCL7, CCL8, CCN1, CD14, CD177, CD300E, CDCP1, CEACAM21, CEACAM8, CHI3L1, CLEC11A, CLEC4C, CLEC4D, CLEC5A, CLEC6A, COMT, CPA1, CPPED1, CRH, CST7, CTSL, CXCL1, CXCL10, CXCL11, CXCL13, CXCL8, CXCL9, DFFA, DLL1, DNAJB1, DNPH1, DPY30, DRAXIN, EGLN1, EIF4EBP1, EIF4G1, ELOA, EPHB4, FABP5, FCN2, FCRLB, FGR, FKBP4, FKBP5, FMNL1, FRZB, FSTL3, FURIN, GAL, GALNT10, GBP2, GDF15, GDF2, GLOD4, GLRX, GNLY, GRPEL1, GZMB, GZMH, HAO1, HAVCR2, HDGF, HGF, HS3ST3B1, HSPA1A, IGSF3, IL10, IL17RB, IL18, IL18BP, IL1RN, IL2RA, IL33R, IL6, ITGA11, KITLG, KYNU, LAIR1, LBP, LBR, LGALS8, LGALS9, LILRB4, LPCAT2, MAD1L1, MGMT, MIF, MMP8, MMP9, MNDA, MPO, NADK, NAMPT, NBN, NCF2, NID1, NOS3, NPM1, NPPB, NPPC, NRP2, NSFL1C, NUB1, NUDC, OGN, OLR1, OSM, PAG1, PDCD5, PEBP1, PFKFB2, PIK3AP1, PILRA, PILRB, PKLR, PLA2G2A, PLAT, PLPBP, POLR2F, PPIB, PRDX5, PRSS2, PRTN3, PSIP1, PTPN6, PTS, PXN, QDPR, REG1A, REG1B, REG3A, REN, RETN, RNASE3, RRM2, S100A12, SAMD9L, SDC1, SERPINA9, SERPINB1, SERPINB8, SHMT1, SIGLEC1, SIGLEC10, SIRT2, SLAMF8, SMAD5, SORD, SPINK1, SPON2, ST6GAL1, STAT5B, TBCB, TCN2, TGFA, TIMD4, TIMP3, TMSB10, TNC, TNFRSF10A, TNFRSF1A, TNFRSF1B, TNFRSF6B, TNFSF11, TNFSF13, TNFSF14, TPP1, TYMP, USO1, VAMP5, VSIG4, VWA1, WARS1, WWP2, ZBTB16, ZBTB17

Column: 41467_2021_27544_MOESM4_ESM.xls-MISCvsMinimal-Protein
Caption: to proteins that were differentially expressed between any of the four groups (N = 23**1**)  Supplementary Data 1
Genes (16): CALCA, CCL7, CXCL10, CXCL9, IL2RA, IL33R, IL5RA, NPPB, PLA2G2A, PLAT, REG1B, REG3A, SDC1, SIGLEC10, TNFRSF6B, VSIG4

Column: 41467_2021_27544_MOESM4_ESM.xls-MISCvsSevere-Protein
Caption: to proteins that were differentially expressed between any of the four groups (N = 23**1**)  Supplementary Data 1
Genes (20): AGR2, AZU1, BPIFB1, CALCA, CXCL10, CXCL9, FABP1, FGF21, GAL, GSTA1, IL10, MMP8, MMP9, OSM, PBLD, PSPN, RIGI, RNASE3, SFRP1, TRIM21

Column: 41467_2021_27544_MOESM4_ESM.xls-MinimalvsSevere-Protein
Caption: to proteins that were differentially expressed between any of the four groups (N = 23**1**)  Supplementary Data 1
Genes (11): AGR2, CA5A, CCL7, FABP1, FGF21, GDF15, HAVCR1, IL33R, MDK, MUC13, SFRP1

Column: 41467_2021_27544_MOESM4_ESM.xls-MinimalvsHealthy-Protein
Caption: to proteins that were differentially expressed between any of the four groups (N = 23**1**)  Supplementary Data 1
Genes (52): AHSP, APBB1IP, APEX1, ARG1, CA1, CA2, CA3, CARHSP1, CCL26, CCL7, CCN1, COMT, CST7, CXCL1, CXCL11, CXCL6, CXCL8, DNAJB1, DNPH1, DRAXIN, FABP5, FKBP4, FKBP5, FRZB, GLO1, GLRX, HSPA1A, IL1RN, IL6, ITGA11, MAD1L1, MMP1, MMP8, MNDA, MPO, NADK, NAMPT, NUDC, PEBP1, PIK3AP1, PILRA, PILRB, PKLR, PLA2G2A, PRTN3, QDPR, RRM2, SERPINB8, SHMT1, SIRT2, TYMP, VSIG4

Column: 41467_2021_27544_MOESM4_ESM.xls-SeverevsHealthy-Protein
Caption: to proteins that were differentially expressed between any of the four groups (N = 23**1**)  Supplementary Data 1
Genes (101): AGRN, AK1, AKT1S1, APBB1IP, APEX1, APRT, ARG1, B4GALT1, BAIAP2, BST2, CA1, CA2, CA3, CANT1, CAPG, CARHSP1, CCL13, CCL26, CCL7, CD300E, CIAPIN1, CLEC11A, CPPED1, CXCL11, DARS1, DFFA, DLL1, DNAJB1, DNPH1, EIF4B, EIF4EBP1, EIF4G1, EPHB4, FABP5, FKBP4, FKBP5, FSTL3, FUCA1, GALNT10, GLO1, GLOD4, GLRX, HMBS, HSPA1A, IL1RN, IL33R, ITGA11, KYNU, LAMP3, LAP3, LGALS9, LTBP2, MAD1L1, MIF, MMP1, NADK, NID1, NOS3, NRP2, NSFL1C, NUDC, PDCD5, PFKFB2, PIK3AP1, PILRA, PILRB, PKLR, PLA2G2A, PLPBP, POLR2F, PPIB, PPME1, PRDX5, PSME2, PSMG3, QDPR, RBKS, REN, RIGI, RILP, RRM2, SAMD9L, SCLY, SHMT1, SIGLEC1, SIGLEC5, SIRT2, SLAMF8, SPON2, ST6GAL1, STAMBP, TBCB, TIMP3, TNFRSF1B, TNFSF11, TYMP, VSIG4, VWA1, WARS1, WWP2, ZBTB17
